Gene lists read by software from the paper's tables and supplementary files (Rummagene). Names were converted to human gene symbols, whatever the organism studied; row order is not kept.

Genes (17): ABLIM3 ARHGAP32 CA13 CABP5 CCDC175 CD27 CHI3L2 ENAH GPM6A IFT81 IL4R KANK1 SESTD1 SPATA7 SYN3 TCL1A TRAM1L1
Column: main.nxml--CODING
Caption: showing the highest differential expressions, 32 were non-coding. From these, 22 (69%) were YRNAs (**Table 3**)  Top 50 transcripts differentially expressed (p ​< ​0.025) between control and allergic groupsExternal ID GeneIL4RTCL1ASESTD1ARHGAP32CA13CD27ABLIM3HIST1H2BMENAHCABP5GPM6AIFT81CCDC175KANK1CHI3L2SYN3TRAM1L1SPATA7

Genes (18): ABLIM3 ARHGAP32 CA13 CABP5 CCDC175 CD27 CHI3L2 ENAH GPM6A H2BC14 IFT81 IL4R KANK1 SESTD1 SPATA7 SYN3 TCL1A TRAM1L1
Column: main.nxml--NON_CODING

Paper: PMC6664241
